Paper: PMC4881546
Gene lists read by software from the paper's tables and supplementary files (Rummagene). Names were converted to human gene symbols, whatever the organism studied; row order is not kept.

Column: ijms-17-00724.nxml--Target_Gene
Caption: the onset and development of mammary tumors were tested for expression (details shown in **Table 3**)  Genes with their respective accession numbersBRCA1BRCA2FOXO3PDFN5PTENTp53GATA4Her2HMGA1HMGA2HMGB1MAPK1MAPK3Mcl1MycPik3caACTBGAPDHHPRT1
Genes (11): HMGA1, MAPK1, MAPK3, GATA4, PTEN, BRCA2, HMGB1, PFDN5, HMGA2, FOXO3, BRCA1

Column: ijms-17-00724.nxml--Gene
Genes (13): MAPK3, HMGA2, BRCA2, MAPK1, GATA4, BRCA1, FOXO3, PTEN, ACTB, HMGB1, HMGA1, HPRT1, GAPDH
